Gene lists read by software from the paper's tables and supplementary files (Rummagene). Names were converted to human gene symbols, whatever the organism studied; row order is not kept.

Genes (21): BAIAP2, BTNL2, DLST, ECHDC3, FURIN, FUT6, FXR2, GNA13, GNAQ, ICOSLG, LONRF3, MRPS22, PAFAH2, PIAS2, PPIG, SLC31A1, SMAD3, SNTA1, SNX15, VEGFA, ZNF771
Column: Table_3.XLS-Sheet1-AVPI1
Caption: discovered using the intersection of the differential genes of the two disorders (Figures 2A,B; **Supplementary materials 3**)  Click here for additional data file

Genes (85): ACSL5, ACTL6A, ACTR1A, ADA, AMMECR1, AOAH, APOBEC3G, ARHGAP25, ARPC1B, ATIC, BRD7, BTN3A3, CASP4, CCL5, CD2, CD48, CD52, CD53, CORO1A, CPNE1, CRIP1, CSF1R, CSGALNACT1, CX3CR1, DYNC1H1, ECT2, EVL, EXOSC8, FAM50A, FZD2, GLS, GMFG, GZMA, IL27RA, INTS8, INTS9, ITGB2, KMT5B, LAMA5, LAT, LMNB2, LPIN2, LPXN, MAPK13, MAPKAPK5, MCM7, MICAL1, MYC, MYO1F, NUCLEOLIN, P4HB, PAFAH1B3, PAK2, PARP8, PCNA, PDIA6, PFN1, PLAC8, PLEKHA1, PRF1, PRKD2, PYCARD, RALY, RNPEP, RPA2, SETBP1, SLC27A3, SRPK2, STT3A, SYK, SYT11, TBCB, TCF4, TES, TINF2, TMSB10, TRAM2, TRPV2, TUBA1A, TUBA1B, TUBB, TXLNA, VAV1, YEATS2, ZDHHC13
Column: Table_4.XLS-Sheet1-PDLIM1
Caption: intersection of the differential genes of the two disorders (Figures 2A,B; Supplementary materials 3, **4**)  Click here for additional data file

Genes (7): CD52, CSGALNACT1, CX3CR1, PAK2, PLEKHA1, SYK, TUBA1B
Column: Table_5.XLS-Sheet1-Gene
Caption: validation datasets (28). The Coef index for the seven identified genes is presented in **Supplementary material 5**  Click here for additional data file

Genes (267): ABAT, ABCB4, ACADS, ACBD3, ACOT11, ACSM5, ADCY1, ADD3, ADSL, AGXT, ALG13, ALOX15B, AMT, ANXA5, AQP9, ARHGEF9, ARL3, ARL4C, ATMIN, ATP6V0E2, ATP6V1G2, ATP9B, BASP1, BBS1, BCS1L, BICD2, C2, C3AR1, CAMK2G, CASP3, CAV2, CBR1, CBX7, CCL2, CD209, CD55, CDCA4, CDCP1, CDK5RAP1, CEBPB, CEL, CGGBP1, CHIC2, CISD1, CKAP4, CLC, CLEC4E, CLEC7A, CNOT1, CNOT4, COL13A1, COL14A1, COMMD3, CPA3, CPAP, CSF2RB, CST6, CTNNB1, CTSG, CXCL1, CXCR4, CYB5A, CYB5R2, CYP2J2, CYP46A1, DCK, DCXR, DDAH2, DDX10, DDX11, DDX17, DENND3, DHX8, DIAPH1, DKK3, DPP4, DSE, DTWD1, EBP, ECHDC2, ECM1, EDNRB, EFNA4, EFS, EHD4, ELP3, EPHX2, ETFB, F8, FBXO22, FBXO9, FMO4, FOLR2, FPR1, FPR2, FTSJ3, GALNT1, GART, GATA2, GCDH, GDPD3, GLG1, GPR161, GPT, GPX7, GRSF1, GSTA1, GTF2H1, HBD, HIVEP2, HLX, HMGB3, HOOK2, HSBP1, HYAL1, ICAM1, ID2, IFNAR2, IFNGR2, IL1B, INVS, ITGA2, ITGAX, ITPKB, IVD, KCNJ1, KCNK10, KLKB1, LAMB3, LBR, LCN2, LETM1, LIMK2, LMAN2L, LSS, LTF, MAGOHB, MAN1A1, MARCKS, MAST3, MCCC1, MEIS1, MFAP4, MNAT1, MR1, MRPS31, MST1, MTAP, MTHFD2, MTO1, MXD1, NAGLU, NDUFAB1, NETO2, NISCH, NLRP3, NPR2, NSMAF, NUDT9, NXT1, P2RX1, PALM, PAPOLA, PCBP2, PCGF3, PDPR, PDSS1, PELO, PI3, PIGP, PIK3R3, PKD2, PLA2G12A, PLAUR, PLEK, PLEKHO2, POLR1E, POLR2H, POLR3C, POMT1, PPFIA1, PPP3CB, PRAME, PRCC, PRKAG2, PRKCA, PRKCZ, PTCD3, PTCH1, PTPRE, PXMP2, QPRT, RAI2, RBM41, REXO2, RFNG, RNF141, RPIA, RUNX3, RUSC1, S100P, SAP18, SAT1, SCAMP2, SCAMP3, SEC23IP, SERINC3, SERPINB8, SH2B2, SIGIRR, SIRT4, SLA, SLC11A1, SLC15A2, SLC24A3, SLC25A37, SLC2A3, SLC2A4RG, SLC46A3, SLCO3A1, SMOX, SNRPB, SP3, SRGN, ST13, STIP1, STMN1, STOM, SUMO4, SYF2, TARBP1, TBC1D8, TCN1, TERF2, TGFBR1, TGM2, THBS1, TIMP1, TLR1, TLR2, TM7SF2, TMCO6, TMEM185B, TPD52L2, TPK1, TPM4, TPSAB1, TRAF3IP2, TRAP1, TREM1, TRIM27, TRIM46, TTC12, TTC27, TTC31, TUFM, U2AF1, UBE2J1, UPP1, UQCRC1, USP20, USP21, VDAC3, WDR59, XPO7, ZBTB25, ZGPAT
Column: Table_2.XLS-Sheet1-HBB
Caption: and MetS (cor = 0.48, p = 7.5e−17; Figure 1D), which included 268 genes (**Supplementary material 2**)  Click here for additional data file

Paper: PMC10151256
